Paper: PMC8458766
Gene lists read by software from the paper's tables and supplementary files (Rummagene). Names were converted to human gene symbols, whatever the organism studied; row order is not kept.

Column: Table_1.XLS-ARGS_and_ARG-Unnamed_1
Caption: from GO:0006914, and 9 autophagy-related gene sets (ARGSs) were identified (Supplementary Figure 1 and **Supplementary Table 1**)  Click here for additional data file
Genes (525): ULK1, EPM2A, SH3GLB1, UBXN2A, SRC, POLDIP2, ATP13A2, DAPK3, RAB35, VPS4A, LIX1, OSBPL7, MTCL2, TMEM208, IL10RA, RUBCNL, PIK3C3, PRKAB1, OPTN, CDC37, ATG16L1, ATG9B, STAM, FOXO3, ROCK1, ATP6V1B1, TIGAR, ATP6V0A1, CAPN1, SQSTM1, FUNDC1, TMEM59, FYCO1, USP36, RB1CC1, ZC3H12A, PTPN22, HMOX1, HAP1, SNAP29, TRIM17, FBXW7, WDR81, HIF1A, RNF152, ATP6V1A, STBD1, RGS19, GBA1, PAFAH1B2, HMGB1, SPATA18, ARSB, STING1, ATG2A, EXOC4, VPS13C, ATP6V0D1, HSPA8, VPS37B, BCL2L11, VPS28, MFSD8, DRAM2, NPRL2, VPS37C, MTMR14, FIS1, LEP, TAB2, CALCOCO2, PLK3, DDIT3, MTDH, LAMTOR4, SH3BP4, AUP1, STX12, QSOX1, VPS16, SEC22B, S100A9, TCIRG1, FEZ2, ATG16L2, CHMP6, ITGB4, GOLGA2, ITPR1, HSP90AA1, ATP6V0E1, DCN, NSFL1C, ADRB2, NEDD4, DEPP1, SREBF2, SNX32, ATG5, MAP1LC3B, MAP3K7, C9orf72, CHMP4C, AKT1, RHEB, RRAGD, HTRA2, ATP6V1B2, MLST8, RETREG1, SNX14, GATA4, TRIM38, KDR, PIP4K2B, ANXA7, ATG2B, EEF1A2, EEF1A1, PSAP, PRKAG2, SNX5, CDK5R1, HDAC10, WDR45B, GPR137B, UMOD, LGALS8, AMBRA1, ATP6V1G2, TP53INP2, MFN1, EXOC1, UBQLN2, TP53INP1, NRBP2, RUBCN, DYNLL1, VTI1A, MEFV, TM9SF1, PRKAB2, ATP6V0E2, TBC1D5, ZFYVE1, TMEM150A, UBXN2B, VTA1, VPS26B, ATG7, TFEB, SIRT1, SEC16A, ATP6V0C, SNAPIN, CASP1, VMP1, CSNK2A2, NLRP6, NBR1, LZTS1, MAPT, ATG4B, STX17, FZD5, DAPL1, TRIB3, WASHC1, SPTLC1, VPS39, ATF6, TOLLIP, CASP3, PRKAG3, ILRUN, TECPR2, TSC1, RRAGB, ATG9A, SNCA, WDFY3, SMCR8, TOMM40, KAT5, VCP, ATG10, SYNPO2, EIF4G1, MID2, GSK3A, PARK7, MCL1, CHMP4A, GABARAP, SUPT5H, RALB, TMEM150B, MTCL1, STUB1, PHF23, ATG12, LAMTOR5, ATP6V0B, MTOR, CHMP2B, IRF8, UVRAG, IKBKG, CLU, BOK, MTMR9, HUWE1, IRGM, TOMM70, TRIM27, CAPNS1, ATG4D, DAPK1, UBA5, BECN2, FEZ1, TOMM5, HTT, TP53, ULK2, ATG13, C19orf12, MFN2, TOMM22, WDR6, TRIM65, GAPDH, LAMTOR2, PACS2, BNIP3L, IL4, ATM, STAT3, IFI16, TRIM68, LAMTOR3, DAPK2, RAB19, RAB43, TRAPPC8, RAB3GAP2, NOD1, SNX6, ATP6V1G1, SEC16B, BCL2, ATP6V1D, ATG14, ZKSCAN3, KIF25, TRIM6, HSPB1, PLAA, TGFBRAP1, GNAI3, LIX1L, PINK1, ATP6V0A2, HSPB8, PIK3R4, FOXK2, ELAPOR1, SYT11, DNM1L, UBQLN4, MCOLN1, NOD2, BMF, EI24, DRD2, KEAP1, BAG3, RNF41, GPSM1, CISD2, TRIML2, RAB1A, HAX1, SMURF1, UBQLN1, USP13, RAB39B, ARFIP2, PGAM5, GFAP, XBP1, PRKD1, VPS37D, SRPX, ORMDL3, ATP6V1C2, TRIM22, EPG5, LEPR, USP30, RAB3GAP1, DAP, FOXK1, PIK3C2A, USP10, RIPK2, DEPDC5, CLEC16A, PLK2, CHMP4B, FNBP1L, DDRGK1, WDR41, SCOC, TRIM5, LACRT, S100A8, CTSK, EMC6, TRIML1, FOXO1, MTCL3, SNF8, RUFY4, LRRK2, TICAM1, PIK3CB, WIPI2, PJVK, SPTLC2, TEX264, PIP4K2C, VPS11, VPS13D, VPS33A, EXOC8, TMEM150C, SESN1, VPS18, GABARAPL1, HGF, MAPK3, KDM4A, ATP6V1H, RAB8A, TLK2, CDK5, MAP1LC3B2, YOD1, WDFY4, WAC, ATP6V1E2, DYNLL2, RAB24, TRIM8, TRIM21, GABARAPL2, MAP1LC3A, ABL2, VPS25, TBC1D14, TPCN1, RRAGC, MAPK8, STAM2, VPS4B, BNIP3, HDAC6, CHMP2A, PPARGC1A, HK2, CAMKK2, MAPK15, CTSA, TECPR1, PRKN, ATP6V1C1, NPC1, TMEM39A, RAB7A, BECN1, TREM2, VPS37A, EIF2AK4, ATP5IF1, WDR45, UFC1, MAP1S, IL10, VPS13A, VPS51, PRKAG1, UBXN6, CHMP3, TSPO, RRAGA, LAMTOR1, VDAC1, PIK3R2, CLTC, CD84, RASIP1, SREBF1, UFM1, FUNDC2, ATG4A, DRD3, MTERF3, TMEM41B, VPS26A, MARK2, EVA1A, TBC1D17, PHB2, PIP4K2A, MTM1, TAB3, TOMM7, PRKAA1, KLHL22, RNF185, PYCARD, TRIM13, VPS35, RAB23, TMEM74, FBXL2, RAB12, SCFD1, SUPT20H, MT3, PIK3CA, EP300, MET, PLEKHM1, VPS41, RAB1B, KAT8, TMBIM6, RNF166, SVIP, SIRT2, EXOC7, WDR24, CSNK2A1, MTMR3, ATP6V0D2, TRAPPC4, TRIM14, HGS, ZMPSTE24, TPCN2, LAMP2, PLEKHF1, CSNK2B, DHRSX, SMG1, PRKAA2, MTMR8, USP33, KLHL3, TOMM20, SLC38A9, RAB33B, SESN3, ATP6V1E1, HERC1, RAB39A, ABL1, NUPR1, CTTN, SBF2, PIM2, RNF5, NRBF2, ERCC4, GSK3B, PSEN1, CPTP, MAP1LC3C, TRIM34, UCHL1, UFL1, DRAM1, STK11, TBC1D25, VPS36, MTMR4, ACER2, FLCN, ATG4C, TBK1, CLN3, BAD, TOMM6, RPTOR, IFNG, ATG3, LARP1, TMEM39B, TSC2, GRAMD1A, ATG101, MUL1, EIF4G2, VAMP8, MVB12A, PRKACA, HTR2B, ERN1, SESN2, LRSAM1, ADRA1A, PIK3C2B, GPR137, LAMP3, RETREG3, FBXO7, WIPI1, ULK3, SNRNP70, TSG101, NHLRC1, ACBD5, RMC1

Column: Table_3.xls-cor_ARGS_ICI_r_ssGSEA-Supplementary_Table_3_R_value_of_correlation_analysis_between_ICI_and_ARGS_score_by_ssGSEA; Table_3.xls-cor_ARGS_ICI_p_ssGSEA-Supplementary_Table_3_P_value_of_correlation_analysis_between_ICI_and_ARGS_score_by_ssGSEA; Table_3.xls-cor_ARGS_ICI_r_GSVA-Supplementary_Table_3_R_value_of_correlation_analysis_between_ICI_and_ARGS_score_by_GSVA; Table_3.xls-cor_ARGS_ICI_p_GSVA-Supplementary_Table_3_P_value_of_correlation_analysis_between_ICI_and_ARGS_score_by_GSVA
Caption: With regard to immune microenvironment characteristics (Supplementary Figure 3A and **Supplementary Table 3**)  Click here for additional data file
Genes (20): PVR, CTLA4, CD200R1, IDO1, VTCN1, BTLA, CD274, HAVCR2, CD200, CD86, KIR3DL1, CD80, LAIR1, SNCA, CD276, LAG3, LGALS3, TIGIT, CEACAM1, ADORA2A
